Paper: PMC11566289
Source: Rummagene, which extracts columns of genes from supplementary tables. Genes are given as human symbols even where the study used another organism, and not in the table's order.

Column: v1.xml-Table_1-Gene
Genes (9): NKX2-5, TPM3, TNNI3, TPM1, TPM2, TPM4, GAPDH, GATA4, TNNT2
